Paper: PMC12234326
Source: Rummagene, which extracts columns of genes from supplementary tables. Genes are given as human symbols even where the study used another organism, and not in the table's order.

Column: Table2.XLSX-Sheet1-gene
Genes (1644): ZNF331, ZNF296, LOXL4, AFF1, TBX3, FGF18, SDR39U1, ARHGEF25, LDB1, APOL3, CRACR2B, CCNB1IP1, F10, RNPC3, BRD1, PEAR1, LYRM9, GPD1L, TPSD1, PAMR1, ACOX1, AKAP1, MASP2, BOC, ITIH4, RTEL1, LPIN1, RBMS3, EHBP1, ZG16B, DAAM2, CPQ, HDAC5, ZNF224, LY6G5B, EGFR, PTPRU, RRAGB, PBX4, POLI, PHYHIP, ATG2B, PSCA, DDX51, ASAP2, PODN, MKX, HINT2, TMT1A, TAF1C, RTL10, RGL4, TMEM213, CLDN10, OMA1, SLC16A14, TRIM56, ZBTB4, LRRC2, MLLT6, CLDN15, KLHL29, ZNF692, ABCA5, PIEZO2, TRIM25, DCD, COL4A5, BEX3, PRODH, MAMDC2, SGSM2, SLC1A7, CYP39A1, ZHX2, CDON, PNRC1, GPIHBP1, TOM1L2, CCL14, NICN1, KREMEN2, VWA5A, PLA2G4E, TRIM2, CAP1, NR4A1, ZKSCAN8, HOXA13, AGAP9, WDFY2, HR, HPS4, PTPRF, MOXD1, GJB4, CACNA1H, COL6A5, SCART1, EGFL8, DDX17, NPIPA8, PGM5, UBA7, PPP1R16B, LGR5, XPNPEP2, HPSE, SMO, CMA1, GIMAP6, CADM3, DDIT3, ADAM33, RHBDF1, NXF1, RGS13, CLEC10A, FMO5, MAVS, OBP2A, NKD2, ANTXR2, THSD4, ASPG, SLC12A7, ALKAL2, TMPRSS2, TSPAN1, PPOX, AUTS2, SVEP1, MEGF8, GAS6, ZNF711, ZNF439, JMJD7, LRP1, SRRM2, RTKN, FAM156B, N4BP2L1, ACTR3, GSTO2, ELOVL3, CYS1, WFDC2, PAN3, CLCA4, ADM5, ACAP3, CREBRF, ACOT7, NTRK2, RABL2A, SPSB3, UBE2D4, PODXL2, SCGB1D2, KLF11, SLC4A11, LONRF1, SSBP2, VAV3, LCN10, NISCH, FAM229A, GDF10, OR2A4, HSPA12B, CD55, SLC7A11, FAM234B, EPHX2, NOL3, SRXN1, LUC7L, POU2F3, PAN2, VMAC, ACSBG1, OCA2, CTAGE4, SYTL4, BMP4, OXGR1, FBXW4, GIGYF1, EIF2AK2, FAM180B, CYP2E1, MAFK, NMNAT3, CBX7, KRT8, FGFR1, FAM193B, SEMA6D, SFI1, ALS2CL, TRIM22, RPH3AL, PLEKHG3, SHOX2, PDZK1, PLEKHA4, ANGPTL5, ARVCF, TET3, CABLES1, ISOC1, ARHGEF35, ZNF316, TOR4A, MYO5C, TBX18, APCDD1, ECHDC2, CLDN8, ARHGEF10, LOC102724117, ATF3, PON3, SIGIRR, ANKRD29, CLDN7, MYO18A, ZNF10, OLFML2A, PARM1, LRIT2, LRIG1, FOXI1, EPB41, LPAR6, DENND2A, SLC52A1, HOXA9, PHKA2, CORIN, DMTF1, PDGFD, RIPK2, AR, SAPCD1, MEF2A, PARD3B, EMP2, FGFR2, ALDH1A2, RERGL, CORO2B, HSPB2, DIS3L, RBL2, FRY, ID4, JAM2, PTPRB, PBXIP1, CHURC1, TBC1D17, MFSD2A, FGFBP2, C1QTNF2, SLIT2, ZNF521, CDNF, FAM107A, PLAC9, ALPK1, KLF9, NRN1, AGO4, LDB3, NBPF26, TUBB3, DLK2, GTF2IRD2, HNRNPDL, MSX1, TSHZ2, RALGDS, CRYGS, PAK6, PLEKHB1, CYP4V2, PLXNB1, XPC, COLEC12, ZNF875, INMT, ZNF638, TNFRSF25, PHYHD1, PKD1, MTR, EPS8, PCDH19, POU6F1, RFX2, ZNF700, ACSF2, PLSCR4, JADE2, ZFP36L2, TWIST2, DMPK, PTPN13, ATP1B1, SERINC4, MDFI, DKK1, LEAP2, ARFGEF3, HACL1, SPTBN2, ANKZF1, CD1A, KCNN4, C9orf152, EIF4A2, SRD5A1, NIBAN1, PTN, ZRANB2, GSTM5, SHROOM3, MMP23B, TEPSIN, NEK3, GALT, WDR90, ACADSB, FAM221A, ZNF83, SLC9A3, FAAH, JUND, TSPAN8, HLA-DQB2, FLYWCH1, C1QTNF7, MBTD1, IL34, SFRP1, FABP7, CLK1, TP53I3, XRCC3, ADGRA2, ABCA3, ACCS, AARD, OGT, RAB11FIP4, AHI1, RIC3, ST6GAL1, PCSK1N, CEP170B, ZBTB47, DCAKD, ZNF512B, OXER1, FAM13A, CCDC14, DENND4C, ZNF219, COX20, ALDH3A2, TRIL, PLD4, PPFIA3, RBM25, IRX4, PCP2, PROM1, LRIG3, WSB1, SOX13, REV3L, LTB4R, PADI2, COCH, SNED1, KCTD1, TAFA5, CYP2W1, PREX2, GLI4, PGAM2, GCSAM, CEP68, TLE2, CLK4, YPEL4, MTERF4, CAPN3, FLT3LG, PDK3, ABI3BP, ZNF106, NPIPB11, CD46, RAPGEF3, EBF1, FAM13C, IGFBP5, ELN, LYL1, BBS1, PNPLA7, MMP27, TRPV1, GATA2, ENC1, MGP, ADGRB1, CILP, TCEAL1, ARRDC3, CNOT12, SPRY4, ZSCAN18, INTS3, SYNE3, SYT17, KLF8, SLC12A2, TYMP, HLF, NBEA, PSAT1, TNFRSF14, ADCY2, NOXA1, NR3C2, SIRAL2, OSR1, SH3BP5, TSLIG3C, MFAP4, RCAN2, SENP7, NETO2, APBB3, FHL5, CORO6, LOC105373989, RNF125, TRANK1, KCNK5, IQCN, SMAD3, ITM2A, TNFRSF19, C1QTNF3, MBOAT1, LOC728392, MIA, SETD4, CXCL14, IRX2, NIPAL3, FBLN1, LCE5A, PKD1L2, ANKMY2, PRAP1, ZBTB16, SH3BGRL3, WTIP, WIF1, SLC2A4RG, XG, CCL21, ZNF266, RAI2, SULT1E1, PHF1, MATCAP1, IFI44L, LRIG2, FOSB, TMEM25, TPSB2, TXNIP, THOC1, C19orf18, P2RY14, GPNMB, AP1G2, PALM, SESN1, MYLIP, SPRY1, MAP3K14, LIFR, PHC3, SLC22A17, GIMAP5, POLR2J2, ITGA9, GRAMD2B, GASK1A, BCHE, PHLDA2, CADM1, SCARA3, ANGPTL7, CTAGE8, MAPK15, L3MBTL1, ARHGAP6, ATP8A1, NDRG2, POMT1, TMEM135, MELTF, SOSTDC1, SLC25A45, CLEC3B, FBXW7, LRRN4CL, SCPEP1, MIPEP, AMOT, TRAF5, FXYD7, EPB41L3, PBX1, ATN1, SLC13A2, MMP28, PDE9A, LDAF1, PRKG2, ADGRD1, DTX3, CYP2A6, GPC2, DCAF16, STAC2, RICTOR, CCDC24, DCLK2, PLEKHH1, ZBED5, PLPP1, LMNTD2, FXYD6, FAT2, ZNF528, PIK3IP1, TPPP, ERMARD, HMGN3, NHSL3, NPIPB5, CACHD1, LOC102723564, SLC34A2, ATG16L2, RASL11A, CCDC9B, PPWD1, MPDZ, PHF2, TMTC1, CEP126, PMP22, ADAT2, TRIM52, TMEM52, IL17RE, MAPK8IP3, SUGP2, CLCN6, NUPR1, OVGP1, CCDC80, JADE1, SLC25A42, HOXC8, ADCY3, FBF1, ELAPOR2, AMIGO2, MFSD8, SELENOP, RBPMS, RBM5, PAQR6, CA6, TEF, MATN4, FAM117A, ANKRD40, EMX2, RASA4B, DCN, ADCY4, SPRR4, DKK2, CDC42EP4, CFAP144, LOC107985043, IGSF9, IGF1, GPLD1, CIMAP1B, ELAPOR1, CENATAC, CLEC2D, MGAT3, SSPN, NBPF12, EFNA1, CARD18, TTC14, DBP, KRT12, PGAM1, MAT1A, HDC, RSKR, RASL11B, SERHL2, CIMIP2B, SERPINI1, AXIN2, COL14A1, NLRP1, FOXC1, CSAD, ZNF337, GALNT16, ZNF704, CPZ, PYGB, PRRG3, THBS3, CYP4F8, MRI1, FOXN3, SYBU, SCGB2A1, HRCT1, TBC1D4, AGFG2, PGAP3, CDAN1, HDAC10, SLC35A1, CRIM1, D2HGDH, CCNG2, FBXO17, AADACL3, METTL17, SLC29A1, PTGIS, ENAH, ADD3, KHDC4, SYNGAP1, SECISBP2, NPIPB3, PRPF39, TNS2, GIMAP1-GIMAP5, TM4SF19, SCGB2A2, CAPS, NPHP3, PTCH2, AGAP6, RASA4, TSKU, CA13, PLP1, CIITA, ARL4A, TARBP1, MISP3, GFRA1, QPCT, PCP4L1, MAN2A2, MAN1A1, MRNIP, CNTNAP3B, SERTAD4, TCEA3, CFAP44, ZNF345, USP30, RSRP1, MRE11, SOX8, CREB3L4, WWP1, DPYSL2, WDSUB1, FXYD6-FXYD2, ENTPD2, CRBN, C3orf52, ORAI1, TTLL3, ADRA2B, PADI1, ELANE, MAN1C1, ANO1, SLC25A36, STARD9, PLEKHH2, CASZ1, TSPOAP1, CYP2C18, ITGA8, EPCAM, KIF26A, ZDHHC11, CYP4X1, HOXC4, FXYD1, RGS5, NPIPB12, SLC17A7, TUBB4B, CWF19L2, ACKR4, ABHD6, PIK3C2B, IKBKB, SYNGR1, SLC16A11, GOLGA8O, ETV7, KRT15, STAT5B, NAP1L2, EPB41L1, USP21, TUBE1, CALCOCO1, CPT1B, TSSK3, FBXO44, DGCR6, LAMA3, EPHA4, BCL11B, TSPYL2, ADRA2A, GABBR1, KRT18, ACSS1, POLR3GL, MDM4, CTSF, SPATA18, NPFF, ELF5, SERPINA5, EMID1, KLF2, PATJ, DCST1, C1orf21, FN3K, BUB1B-PAK6, SSH3, SPG7, COL4A6, KDM5D, MICAL3, LRRN1, GLCCI1, LRRN3, LAMC3, LAMA5, C17orf58, MPIG6B, FAXDC2, CST6, SAV1, RAB32, COL17A1, PLA2R1, SEC31B, CHPT1, PHF7, KRT31, TPSAB1, GAS7, PIP, NAPRT, BCAM, OGN, RORC, TMEM140, IRF4, AQP1, TTC19, RNF152, MUCL1, NKTR, SOX10, ADGRL1, GSDMB, UBL3, SMARCD3, STARD5, PARP10, KRT7, P4HTM, TEAD1, WDR19, CNTNAP3, ATP2A3, TTYH1, SLC14A1, ROPN1B, LOC112694756, LRRC75B, FBLN2, NPDC1, MEGF6, NUMA1, ANK2, ENGASE, FCER1A, ATP6V0E2, PDCD4, CRYBB3, MYH11, NUAK1, CAPNS1, DEF6, MACROD1, ZSWIM4, HID1, DPY19L2, MRTFB, OVOL2, PI16, LPIN3, SMOX, ZKSCAN1, BHLHE22, FAM156A, ECM2, REC8, SCARB1, PNISR, CELF6, FGF10, PIDD1, PPTC7, DAPK1, PPM1J, HSD17B11, LOC105376722, LOC102724250, UPK3BL1, IGSF9B, ABCA8, F5, CBR3, TPO, DIP2A, RBBP8NL, GOLGA8A, TBC1D3L, CNDP2, CLASRP, DACT2, LDB2, ZFYVE21, PIK3R1, CA11, CTDSPL, BTAF1, TGFBR2, EDDM13, FAR2, RGL1, ZNF595, MYSM1, C1QTNF9B, OPLAH, GIMAP8, RHPN2, RHEX, KIZ, TUB, CTSG, SORBS3, SLC47A1, GNG7, EZH1, TMOD1, ARHGEF19, LRRC26, GOLGA8R, SPRY2, GPRC5C, FBLN5, GSTM2, MXD3, PHLDB2, RBP5, GSN, GLDN, GATAD1, NR2C1, COBL, MSS51, CYP2D7, TEDC1, ZNF789, GOLGA8Q, CLIC6, ABCA9, AWAT2, THBS4, CDHR1, IL17D, ARHGEF5, ZFHX4, SOD3, CCL27, SYNE1, DHRS3, ZDHHC17, DNM1, PLLP, TESK2, CROT, SLC25A4, SREBF1, LEPR, AASS, MTMR11, XAF1, PARD6G, LARGE2, SCUBE2, NPIPA5, CLIP4, MYEOV, IL17RD, ZC3H6, COL21A1, ABCA2, KY, ALDOA, SHANK3, GPRASP1, GSTM3, ACBD4, GPR12, ABO, BTC, ZNF841, HSD11B2, SEMA3C, MAP3K6, DGKA, SYNPO2, ADTRP, RELN, GCSAML, PTGS1, H2BK1, FBXO31, IDUA, FGD5, GOLGA8B, TMEM143, ABHD12B, GGTA1, ISM1, RNF19A, SMARCC2, SEMA3B, MAS1L, CDK2AP2, MN1, DDB2, EFHC1, POLG2, SCN4B, GIPC2, AHCYL2, NOSTRIN, HOXD4, CAMK1D, PACS2, TMEM116, TBX1, CX3CL1, UPK3BL2, CLIC2, PCSK2, CRABP1, MYO15B, B9D1, COXFA4L2, ADRA2C, TSC22D1, VAMP2, ATP8B4, TSC1, IFT172, TYR, ADAMTS5, ENTREP1, CFHR1, HSPA8, TSSK4, RAB40B, ACKR1, AJUBA, LANCL1, AGR2, CLU, ALOX15B, COL9A2, TFAP2C, SBF2, TNRC6A, FGF14, ZNF251, PRR4, PILRB, U2AF1L4, ISYNA1, KLHL24, HOXC10, TAF13, NEGR1, KAT2A, SLC27A3, C15orf62, LSR, RNF43, DSG2, MLANA, BEX2, SPDEF, BCL2, RSPO1, IGSF3, MSMB, TMEM8B, TLCD3A, ZEB1, CRYL1, ZNF589, EFS, OGA, THRA, LSS, PERM1, MFAP5, DIO3, ARHGEF16, CYP4F12, AGTR1, AHDC1, ZNF395, RAP1GAP2, GPR155, LY75-CD302, ALAD, ZNF276, ACVR1B, PPIP5K1, KLK1, PRR15L, ATP6V0A4, CCN3, MYO7B, DHRS12, LAMB2, GAMT, UPK3B, TNFAIP2, ST3GAL5, SCARA5, HPSE2, TNRC6C, DOC2B, PPP1R1B, PLPP3, SREK1, IL16, STMN2, HEXIM2, OGFRL1, SLC7A6, CFD, STIMATE-MUSTN1, MTUS1, DIXDC1, TRPM1, MAN2C1, ADGRG6, SLC26A2, C3, RBM26, NTN4, MCOLN3, HNRNPH1, TNFRSF18, MAPT, ATP2B4, PLEKHG5, SLC22A5, CHCHD10, SLC27A1, CD1C, AHRR, TTC32, FAM240C, ZNF302, HAND2, CP, PTPRS, VAMP1, JUN, ARHGAP12, WNK2, MLPH, ACSM6, CYP3A5, TRMT10B, RNASE4, SUN1, EMILIN3, PEX1, ZNF682, TUBGCP6, NOTCH4, EIF4EBP3, CREBZF, ABCA10, HSD17B8, SLC25A12, NPIPA7, ENHO, KERA, NPIPA3, SPATA20, TACR1, PLEKHG4, SLC25A27, TCF7L2, ACTG1, AKR7A3, CBFA2T2, LTBP3, SNRK, ITGB8, ATP1B2, HOXC9, KLHDC8B, ECRG4, IQGAP2, ZNF506, CCDC152, GNA15, ACAD11, AWAT1, GAPDHS, RXRA, SLC22A3, WFS1, KLK14, YWHAG, IRX3, NGFR, PER3, PROS1, CFH, DENND1C, CCNL2, HOXC6, NR4A2, KHDRBS3, TNXB, ZNF358, IL33, MITF, HOXC5, NSMCE4A, KIFC2, TESC, LHFPL6, CLDN11, WNT16, USP36, PHLDB1, KRTCAP3, FZD6, ICA1, FOXH1, IFI44, ZNF514, RCOR3, DPT, FAT4, ARGLU1, USP40, BPGM, PICK1, C1S, PITPNM3, ZNF436, IGSF10, TGFBR3, CLDN3, LMBRD1, PARP6, PLCH2, GRIP1, TOP6BL, SRSF5, SEMA6C, SULT1A4, TNK2, TP73, CNNM3, TFDP2, TP53AIP1, FAN1, ARHGAP29, SPTBN1, NPIPB4, LCN6, SP5, ZMAT1, KLRG2, PCMTD1, KLRF2, PIGL, DLL1, CHRM1, RUFY3, USP33, NFIX, HPGDS, WBP1, AGAP4, CLEC2B, SYCP3, PMEL, AMY2B, RBM6, RIMKLB, DDR2, WFDC3, TARS1, MRGPRX2, PTPRM, LAMA2, GARNL3, NFASC, TNS1, PGAP2, FAM43A, NYNRIN, IRAG1, ZNF273, RERG, SPPL2B, GOLGA6L9, FOLR2, ABCA6, IGIP, UNKL, ZNF608, CGNL1, TEX52, ALDH5A1, IL11RA, OMD, SERTAD1, CAPN6, TMEM63A, NKD1, POGZ, SMARCA2, SAXO4, GNRH1, VWA2, SLC25A23, DNMBP, IRX5, DNAH1, C7, ZNF432, N4BP2L2, TPPP3, CD207, ZNF853, NOP53, PRELP, PDZD2, NHLRC3, CCSAP, VEGFB, RERE, NPIPA1, SHC2, CHKB, NFAT5, SH2B1, CIRBP, MIB2, LMOD1, TUBA1C, NXPH3, BCAN, SLC18A2, CHD9NB, NRBP2, EDAR, LTBP4, RBM33, WASHC1, LOC102723971, FBLIM1, MLLT10, PAXBP1, MT-ND5, SEMA3D, P2RX7, KCTD12, NEIL1, PRELID1, RGS11, TBC1D8, PABPC1L, PNP, HPGD, SERPING1, UTY, MUSTN1, ANAPC4, KANK3, MUC7, P2RX1, LRSAM1, LYSMD4, GMPR, CYP21A2, TRIM74, BMERB1, DAPK2, LTC4S, ARHGEF26, HIBCH, HEXD, FAM53B, CEBPB, NPIPA2, IGFBP6, SLC46A3, EPN2, PLA2G6, ADAMTS10, ELL3, DDHD2, LETMD1, ATP6V1B1, OSR2, ZNF507, CD1E, CROCC, ESPN, FRZB, ZFP36L1, NFIA, SLIT3, CPB1, PRR22, DCST2, PCMTD2, TMEM47, METRNL, HMCN2, OPHN1, BZW1, BMAL1, TYRP1, TSNARE1, GABRP, NBPF1, ZDHHC11B, LRP6, FREM1, NMT2, PRICKLE4, PPP1R12B, TNFRSF21, CACNB1, TC2N, SFRP5, DIP2C, EVA1C, SCRIB, MT-CYB, CD302, AGER, DTX4, CAB39L, ANKDD1A, KMT2B, TMEM220, C14orf132, DDR1, MUC20, MATN2, TIGIT, IRF2BPL, EME2, GOLGA8N, FOLR1, GGT7, MS4A4E, LIPH, TMPRSS11F, TCHP, OTX1, RTN4RL1, ANKRD10, CHAD, SEMA6A, BPHL, CYP2D6, HS3ST3A1, DMD, PRRT2, HMGCS2, LRATD2, USP9Y, VPS36, MCCC1, PCP4, AXL, HOXC12, GSTA3, PNN, CYB5D1, MET, PNPLA3, SNORC, TMEM91, ANO6, GPR17, FOXA1, LCAT, ARHGEF40, SMOC2, PDE5A, CD34, GABRE, MBD6, CRY2, TMC4, YJEFN3, DUS3L, GREM2, LIMCH1, LENG8, DCT, MST1R, AOX1, SCO2, LGR4, PAM, GRAMD4, ARHGAP33, CYBRD1, CLEC2A, UPF3A, MZF1, SULT1A3, LGR6, BDH2, RUNX1T1, EPB41L2, MCF2L, CPA3, GATM, ZDHHC1, CBFA2T3, AUH, RECK, BMP7, CCL28, TFF3, CCN5, ACVR2A, MST1, AMT, CTC1, HSF4, ACAD9, SH3YL1, TSPAN7, FGL2, PPP1R3E, NCALD, KANK2, ATG14, ZNF160, HES1, DCLK1, NBPF11, TYSND1, TIMP3, MYRIP, ATP13A5, S100A11, ABCA7, EMB, PPARGC1A, HOXA6, MS4A2, ZNF862, LIMS2, TLR3, ZBTB44, VIPR1, TEKTIP1, KLHL3, ACR, SBSPON, ALOX15, TRPM4, FBXL8, STUM, OLFML1, TK2, SORBS2, TAF4B, NEDD9, FAHD2B, FAM8A1, TSC22D3, MTSS2, NOP10, CLMN, HOXA5, PLAGL1, CLSTN3, PLCB4, VIT, TBC1D16, IL6ST, GTF2IRD2B, TFCP2L1, ADCY8, VANGL2, COL9A3, NPIPB15, SRSF11, SDC4, IRX1, JAG2, GFRA3, EXD3, ZNF440, FNBP4, SACK1F, MAPKBP1, MPZ, USP53, CPE, FNDC5, GCLC, FAM180A, KIT, SAP25, LGI3, LURAP1L, CFTR, NTF4, APOD, CHRD, CDK3, C2CD5, TMEM237, HYI, LGI4, CD200R1, BBS2, CEP95, CCDC3, FHIP1B, UST, CCDC146, FBXO32, WEE1, DYNC2LI1, FZD7, BCL6, PRSS12, AHNAK, TACC1, MYO1B, GBP1, FGFR3, OR2A7, ANGPTL1, GARS1, HIF3A, DEPTOR, PGM2, DPP4, TRAPPC6A, SLC60A1, ABCC9, DIPK1B, PLXNB3, LUC7L3, METTL3, TG, CXCL12, CRYM, PTGDS, ITGBL1, RGMA, BARD1, IER5, PDZD4, EFHD1

Column: Table1.XLSX-DEGs-Gene
Genes (345): RHEX, TYR, PBK, TUBB3, ABCA6, FGFR2, MPZ, PLOD1, CNTFR, KIT, TACC3, TTYH3, HSD11B2, ABCA9, ADAMTS9, SCN4B, MARCKSL1, TMEM132A, TGFBR3, H2AX, PRODH, UBE2T, KCNK5, CTSZ, KIF20A, EPHB6, VWA1, LIPG, TRPV6, PTGS2, KRT15, IGFBP5, SGCG, PLEKHH2, FAM107A, MMP11, GPAM, CEP55, ANLN, ESPN, ZNF273, KIF23, PODN, RAC2, RNF227, S1PR3, CLEC2A, P3H1, ISM1, EPHX2, UHRF1, TNFRSF19, CCDC80, CGNL1, RAB31, CYBRD1, ARHGAP40, CD207, LRIG3, BUB1, GPX8, PDLIM7, STMN1, ZG16B, FOXM1, CACHD1, SYNGR1, MAGED1, INHBA, NDRG2, LRP4, COL6A1, SVEP1, GABRP, PHLDA1, CDC20, PRR9, LOC441239, PGF, SCD, FN3K, KIFC1, RNASE2, TRIP13, CYBA, IL34, ECHDC2, ASF1B, MXD1, ATP6V0D2, CES4A, MMP27, COL12A1, S100A1, SPHK1, ANGPTL7, FBLN2, C1orf115, VIT, H2AZ1, ABCA10, TFCP2L1, ALDH3A2, LRRC59, FAM20C, KCNK7, CCL27, COL4A1, MMP8, TPM4, LIPE, DYSF, TMEM158, IER3, PRR11, HMCN2, ARPC1B, AQP1, CSTB, GFRA1, IL11, HIF1A, CARD18, PLP1, GATM, SHC2, TACR1, PHLDA2, GSTM2, IL11RA, LIFR, MAB21L4, IRX6, VIPR1, PNPLA7, ULBP2, MUSTN1, SEZ6L2, CBX7, NTN4, AGTR1, EEF2K, PPP1R1A, SEC24D, KRT77, SPX, MTFP1, ACAN, SNX22, PLA2G6, GREM1, RAI2, MFAP4, UBE2S, CCN3, PCK1, TNC, PLAC9, PRR4, ITM2A, FBLN5, CPE, TPX2, CDKN3, COL6A3, PILRA, CST6, GALNT16, NFIX, FRZB, MELK, CAVIN3, CHST11, TYMS, MYH14, CKAP4, PDPN, EIF4EBP1, CHN1, MKI67, LONRF1, IRX1, CLDN11, MYDGF, TYRP1, HJURP, MAMDC2, SERPINH1, PTPRS, ID4, DLGAP5, PMEL, LGALS12, ANPEP, HLF, LTBP4, GPD1, SDF2L1, ZBTB16, MMP28, PAPSS2, OSTC, MMP12, KPNA2, RNASE4, AMY2B, PLK1, ABCA8, STAC2, AMT, TNFRSF6B, PLLP, EHD3, HDC, BOC, KRT7, CDK1, PRELP, MEGF6, KIF4A, ADAMTS12, FAM167B, MYL11, ANKRD35, CYP4F12, SLAMF8, LMNB2, SOX10, CCDC146, LCE5A, GAL, LY6G5B, CDON, NDC80, OSR1, S100A12, SLIT3, KIF2C, TXNIP, VMO1, TUBA1B, ARHGEF26, ARSI, PGM5, CDC45, SLC60A1, GPR4, NID1, GGTA1, APOBEC3A, PLPP3, SEMA6B, GSTO1, CRY2, CDC42BPG, LPL, CHST2, GATA3, CALU, ATP6V1B1, CCNB1, CCN4, CDHR1, CDCA8, HBG2, SEMA7A, ANGPTL1, AURKA, IKBIP, RUNX2, CHST1, HPGDS, LTC4S, CX3CL1, FXYD1, PTGIS, IL1A, CCN5, THBS1, XG, CCL21, FBLIM1, BUB1B, CEMIP2, MICAL2, WNT5A, VAT1L, SMOX, LYPD2, DCT, PDIA4, BMP4, PCLAF, KRT8, HCK, POU2F3, PDZD2, WNT16, BMP1, COLGALT1, MYH11, OLFML2B, MATN2, NTRK2, ANGPTL5, SOSTDC1, TNXB, DHRS3, CYP4B1, GJB4, AOX1, PTTG1, PDGFD, PPIF, ADAMTS4, MYL1, SERPINA12, CCNA2, MMP14, SLC25A27, PNP, APOBEC3B, TOP2A, PYDC1, CXCL14, SERPINA3, DKK2, CHP2, INMT, FABP7, CYP21A2, PSAPL1, HRCT1, PM20D1, ANK2, ZWINT, SERPINA5, TM4SF19, FGFR3, CCL14, CDCA5, SFRP1, LMNB1, TK1, HSF4
